Gene lists read by software from the paper's tables and supplementary files (Rummagene). Names were converted to human gene symbols, whatever the organism studied; row order is not kept.

Genes (5): AREG GAPDH FAP SRGN HGF
Column: CTM2-12-e1031-s004.docx-3-Genes
Caption: Supporting Information  Click here for additional data file

Paper: PMC9394751
